Paper: PMC12680690
Gene lists read by software from the paper's tables and supplementary files (Rummagene). Names were converted to human gene symbols, whatever the organism studied; row order is not kept.

Column: 41467_2025_65878_MOESM1_ESM.pdf-34-Unnamed_1
Genes (5): MPDU1, POLR2A, TNFSF12, TNFSF12-TNFSF13, TNFSF13

Column: 41467_2025_65878_MOESM1_ESM.pdf-38-Unnamed_1
Genes (6): ZNF346, GPAT3, UIMC1, ABRAXAS1, HK3, HELQ

Column: 41467_2025_65878_MOESM1_ESM.pdf-42-GRIP1
Genes (6): RSL1D1, TMEM150B, BRSK1, MCM8, GSPT1, NPIPB2
